Paper: PMC2683725
Gene lists read by software from the paper's tables and supplementary files (Rummagene). Names were converted to human gene symbols, whatever the organism studied; row order is not kept.

Column: msb200922-s2.xls-TABLE_OMIM_GENE-Unnamed_3
Caption: Dataset 1
Genes (321): AASS, ABAT, ABCA1, ABCB11, ABCB4, ACADM, ACADS, ACADSB, ACAT1, ACOX1, ACP2, ACSL4, ACY1, ADA, ADSL, AGA, AGL, AGPAT2, AGPS, AGXT, AHCY, AICDA, AK1, ALAD, ALAS2, ALDH3A2, ALDH4A1, ALDH5A1, ALDH6A1, ALDOA, ALDOB, ALG1, ALG12, ALG2, ALG3, ALG6, ALG8, ALOX12B, ALPL, AMACR, AMPD1, AMT, APRT, ARG1, ARSA, ARSB, ASAH1, ASL, ASPA, ASS1, ATIC, ATP10A, ATP1A2, ATP1A3, ATP6V0A4, ATP6V1B1, AUH, B4GALT1, B4GALT7, BCKDHA, BCKDHB, BTD, CA2, CA4, CAT, CBS, CHAT, CHST3, CHST6, COQ2, CPS1, CPT1A, CPT2, CTH, CTSA, CYP11A1, CYP11B1, CYP11B2, CYP17A1, CYP19A1, CYP1B1, CYP21A2, CYP27A1, CYP27B1, DBH, DBT, DDC, DGUOK, DHCR24, DHCR7, DLD, DMGDH, DNMT3B, DPAGT1, DPM1, DPYD, DPYS, DUOX2, EBP, EHMT1, ELOVL4, ENO3, ENPP1, EPX, ETFA, ETFB, ETFDH, EXT1, EXT2, FAH, FBP1, FECH, FH, FTCD, FUCA1, G6PC1, G6PD, GAA, GAD1, GALC, GALE, GALK1, GALNS, GALNT3, GALT, GAMT, GBA1, GBE1, GCDH, GCH1, GCK, GCLC, GCSH, GGT1, GK, GLA, GLB1, GLDC, GLUD1, GLUL, GNE, GNMT, GNPAT, GNS, GPI, GRHPR, GSS, GUCY2D, GUSB, GYS2, H6PD, HADH, HADHA, HADHB, HAL, HEXA, HEXB, HGD, HK1, HLCS, HMBS, HMGCL, HPD, HPRT1, HSD11B1, HSD11B2, HSD17B3, HSD17B4, HSD3B2, HSD3B7, IDS, IDUA, IMPDH1, ITPA, IVD, KHK, LCAT, LCT, LDHB, LIPC, LPL, LRAT, MAN2B1, MANBA, MAOA, MAT1A, MCCC1, MCCC2, MGAT2, MLYCD, MMAA, MMUT, MPI, MPO, MT-CYB, MTHFR, MTR, MVK, NAGA, NAGLU, NAGS, NDUFS1, NDUFS2, NDUFS4, NDUFS7, NDUFS8, NDUFV1, NEU1, NPR2, NSDHL, NT5C3A, OAT, OCRL, OTC, OXCT1, PAFAH1B1, PAH, PANK2, PAPSS2, PC, PCCA, PCCB, PDE11A, PDE6A, PDE6B, PDE6H, PDHA1, PDHB, PDHX, PFKM, PGAM2, PHGDH, PHYH, PIGA, PIGM, PIKFYVE, PKLR, PLA2G6, PLA2G7, PLOD1, PLOD2, PMM2, PNPO, PPOX, PRODH, PRODH2, PRPS1, PSPH, PTEN, PTS, PYGL, PYGM, QDPR, RDH12, RDH5, RHAG, RPIA, SC5D, SDHA, SDHB, SDHC, SDHD, SGSH, SI, SLC10A2, SLC12A1, SLC12A3, SLC12A6, SLC16A1, SLC16A2, SLC17A5, SLC19A2, SLC19A3, SLC22A5, SLC25A13, SLC25A15, SLC25A19, SLC25A20, SLC25A22, SLC25A4, SLC26A2, SLC26A3, SLC26A4, SLC2A1, SLC2A10, SLC2A2, SLC34A1, SLC34A2, SLC34A3, SLC35C1, SLC37A4, SLC3A1, SLC4A1, SLC4A4, SLC5A1, SLC5A2, SLC5A5, SLC6A2, SLC6A8, SLC7A7, SLC7A9, SOD1, SPTLC1, SRD5A2, STS, SUOX, TALDO1, TAT, TBXAS1, TCIRG1, TH, TK2, TPI1, TPO, TYR, TYRP1, UMPS, UPB1, UROD, UROS, XDH
